Paper: PMC12126488
Gene lists read by software from the paper's tables and supplementary files (Rummagene). Names were converted to human gene symbols, whatever the organism studied; row order is not kept.

Column: 41598_2025_2975_MOESM1_ESM.pdf-0-Unnamed_0; 41598_2025_2975_MOESM1_ESM.pdf-1-Unnamed_0; 41598_2025_2975_MOESM1_ESM.pdf-2-Unnamed_0; 41598_2025_2975_MOESM1_ESM.pdf-3-Unnamed_0; 41598_2025_2975_MOESM1_ESM.pdf-4-Unnamed_0; and 4 more
Genes (20): POLR3G, C4A, C6, MIEN1, C2, POLR3E, BBS9, C9, NUCLEOLIN, SUPT20H, C5, POLR3H, CD82, CKLF, TBL1XR1, C3, POLR3F, PLAC8, C12orf57, C7
